Paper: PMC7496548
Gene lists read by software from the paper's tables and supplementary files (Rummagene). Names were converted to human gene symbols, whatever the organism studied; row order is not kept.

Column: AUR-13-1079-s003.xlsx-Table_S2-Table_S2_Differentially_Methylated_Genes_Associated_with_ASD_in_a_South_African_Cohort
Caption: was collected from a subset of our cohort (21 ASD and 13 controls, Table **S1**)  Table S1. Samples used in the different DNA methylation and urinary metabolomics assays. A, ASD samples and C, control samples. Participants recruited who were disqualified from the study are not shown. Table S2. Differentially methylated genes associated with ASD in a South African cohort Table S3. Genes with known ASD association that are differentially methylated in our South African ASD cohort Table S4. Differentially methylated mitochondrial genes in our South African ASD cohort as classified by IPA Table S5. Targeted next generation bisulfite sequencing identified significant differential methylation at 52 CpG sites across 14 genes in ASD (P < 0.05). Genes that are also present on the ASD SFARI list are italicized Table S6. Pyrosequencing results for PCCB and PCDHA12  Click here for additional data file
Genes (779): AASDHPPT ACCS ACLY ACOT13 ACOX3 ACSL4 ADAMTS18 ADPGK ADPRS ADRA2C ADTRP AGPAT1 AGXT2 AHI1 AK2 AKAP10 AKAP5 ALG1 ALKBH8 AMIGO2 AMPD1 ANG ANGPTL3 ANKHD1-EIF4EBP3 ANKLE2 ANKRD1 ANKUB1 ANXA1 APC APMAP APOB APOBEC3G AQP10 ARGLU1 ARHGAP11A ARHGEF1 ARL15 ARL4C ARMC2 ARMCX3 ARMCX4 ARRB1 ARRDC4 ASAH1 ASB15 ATF6 ATG10 ATP1A3 ATP1B3 ATP2A2 ATP5MK ATP6V0E2 ATP6V1D ATP6V1E2 AZGP1 AZIN2 BARHL2 BBS7 BCCIP BLK BLOC1S1 BLOC1S2 BLOC1S6 BLZF1 BMP3 BNIP3L BPTF BRINP2 BTBD19 BTC BTF3 BTG3 BUB3 C14orf39 C19orf12 C19orf44 C19orf47 C19orf53 C1QL2 C1QL4 C1QTNF12 C1orf185 C1orf50 C20orf96 C22orf31 C2CD4A C5orf52 C6orf58 C7orf25 CACNB4 CACNG7 CALCA CALCOCO1 CALHM3 CAPN7 CASP2 CATSPERD CC2D1B CCDC160 CCDC163 CCDC25 CCDC32 CCDC6 CCDC69 CCNB1 CCP110 CCSER1 CD36 CD53 CDK5R2 CEL CENPH CENPVL1 CEP44 CEP89 CEP97 CFI CFLAR CGRRF1 CHGB CHI3L2 CHIC2 CHMP1B CHST9 CIBAR2 CIMIP5 CKAP2 CKS1B CLIC6 CLIP1 CLIP3 CLN3 CLNS1A CLP1 CMTM3 CNNM4 COBLL1 COL14A1 COL6A5 COMMD1 CORIN COX7B COXFA4 CR1L CRB1 CRIPT CRYZL1 CSMD3 CSNK2A1 CSPP1 CTRC CUL3 CXCL2 CYB561A3 CYB5D1 CYB5R2 CYP21A2 CYP26A1 CYP2J2 CYP39A1 CYP4F2 DAD1 DARS2 DCC DCTPP1 DDIT4L DELE1 DENND1A DENND2C DGCR6 DGKG DGLUCY DHRS7 DHX37 DIS3L2 DKC1 DKKL1 DLG4 DLGAP4 DLGAP5 DLX2 DNAI7 DNAJC13 DNAJC28 DNAJC5G DNAJC8 DNASE1L1 DNASE2B DNPH1 DOP1A DSC3 DSCC1 DSTYK DTL DTX1 DUOX2 DUSP6 DYNLL1 E2F5 EAF2 EDC3 EDC4 EHHADH EID1 EIF1AY EIF2A EIF2B1 EIF4ENIF1 EIF4G2 ELL ELMOD3 EMC7 EMP3 ENPP1 ENTREP3 ENY2 EPO EPRS1 ERCC8 ERN1 ERO1A ERV3-1 ESCO2 ETNK1 EVA1C EXOC6B F5 FAM117A FAM135A FAM178B FAM184B FAM227A FAM229B FAM76B FAM78B FAN1 FARSA FAS FBN3 FBXO15 FBXO45 FILIP1 FITM2 FKBP1B FKBP3 FLOT2 FLRT3 FLT3LG FOXK2 FOXR2 FRA10AC1 FTL GABPB2 GALNT5 GATM GCC1 GDPD1 GDPD4 GEMIN4 GET3 GFOD1 GJB2 GLRA2 GLRX2 GLRX3 GLS2 GNAO1 GNAT2 GOLPH3L GOLT1B GPATCH4 GPBP1L1 GPN2 GPN3 GPR108 GPR148 GPR161 GPR19 GPR85 GPRASP1 GPSM2 GPX5 GRIA2 GSX1 GTF2H4 H2AC11 H2AC14 H2AC21 H2AJ H3-3B H3C10 H4C3 H4C9 HACD2 HACL1 HAUS6 HBS1L HDAC9 HECTD3 HELB HELLS HEMGN HERC4 HHEX HIGD1A HIGD2B HIKESHI HJV HLA-DQB1 HLA-DRA HMGCR HOXB8 HOXD12 HOXD13 HP HPSE2 HSD17B11 HSD17B7 HSPA2 HTRA4 HYDIN IBTK IDH3G IER3 IER5L IFI44L IFIH1 IFIT3 IFT43 IL13RA2 IL16 IL1RAPL2 IL4I1 IMMP1L IMMT IMPA2 INSYN2A IPO9 IRAK1BP1 IZUMO1 KAT14 KBTBD7 KCND1 KCNH8 KCNIP4 KCTD12 KCTD3 KDM5D KHDC3L KIF20A KIFC3 KLHL32 KLHL41 KPTN KRT1 KRTAP10-1 KRTCAP3 L3HYPDH LACC1 LEUTX LHB LIPT1 LMNA LNP1 LPCAT3 LPGAT1 LPXN LRR1 LRRC39 LRRTM3 LSM14A LSM6 LTA4H LY6G5C M6PR MAGED1 MAGEE1 MANBAL MAP2K4 MAP3K13 MAPKBP1 MAPRE2 MAST4 MDC1 MDM2 MED19 MED21 MED7 MED9 MEIS3 MGARP MID1IP1 MIDN MIS18A MMUT MOGAT1 MORN4 MPZL3 MRPL18 MRPL4 MRPL50 MRPL52 MRPL55 MRPL58 MRPS11 MRPS31 MTERF4 MTIF3 MTMR7 MTR MUSK MXD1 MYH10 MYL6B MYO6 MYOZ1 MZF1 N4BP2L2 N4BP3 NACA NAMPT NCOA4 NDUFB2 NDUFB4 NDUFB6 NECTIN3 NEIL1 NFYC NHEJ1 NKIRAS2 NNT NOAZFP NOX1 NPM3 NPTX2 NQO1 NRK NSMCE4A NUDT16 NUDT21 NUP205 NUP37 NUP62CL OGA OIP5 OLFML3 OR13H1 OR6V1 ORC1 ORMDL3 OSBPL1A OSBPL3 OSBPL5 OSGEP PABIR2 PABPN1 PANK1 PBK PCCB PCDH9 PCGF1 PCM1 PCNA PCNX4 PDCD11 PDCD2L PDCD7 PDGFRA PDPK1 PDZD11 PES1 PEX39 PFKFB4 PGAP2 PGAP6 PHC1 PHF20 PHOSPHO1 PINLYP PIP4P1 PLA2G1B PLEKHM2 PLPP5 PMEL POLA2 POLR2F POU3F4 PPIL1 PPP2R2B PPP2R3C PPP4R1 PRAM1 PRKD3 PRMT1 PRORP PROS1 PRRC1 PRRG3 PSMA5 PSMB11 PSMB5 PSMC2 PSMD10 PSTK PTAFR PTCRA PTPN7 PTPRD PTTG1 PUM3 PUS10 PXT1 QSER1 RAB7A RABGAP1 RABL2A RAD51AP2 RAD54B RAF1 RBBP5 RBM26 RBM27 RBM3 RBX1 RCL1 RDM1 REPIN1 RFNG RGS7 RHBDF2 RHOH RHOXF2B RIMBP2 RIOX2 RIPPLY2 RLF RND1 RNF181 RNF2 RNPC3 RP1L1 RPL11 RPL23 RPL24 RPL3 RPL9 RPS24 RPS3 RPUSD2 RPUSD3 RRP12 RSPH4A RSPO1 RSPO2 RTL8C RTN4IP1 RXYLT1 RYR2 SCFD1 SCN2B SDHAF3 SEC22B SEL1L2 SEL1L3 SEMA3D SENP1 SEPTIN10 SETD5 SETD6 SF3B5 SFTPB SGSM1 SH3RF2 SIDT1 SIKE1 SINHCAF SIX4 SKA2 SLC24A2 SLC25A2 SLC25A30 SLC25A38 SLC25A45 SLC25A52 SLC2A5 SLC35B4 SLC35D4 SLC39A14 SLC41A2 SLC4A7 SLITRK3 SLITRK6 SLX4IP SMARCE1 SMCO3 SMG8 SMIM10 SMIM14 SMIM24 SMIM31 SMURF1 SNUPN SPAG11B SPARC SPATA6 SPC25 SPMIP11 SPTY2D1 SRGN SRP14 SRP54 SRPX2 SRSF11 SRSF7 ST7L STARD3 STARD9 STIM1 STIM2 STING1 STK31 STK38 STOML2 SUB1 SUPT20H SUPT7L SV2A SVIP SYF2 SYT9 TADA1 TAPBPL TAS2R7 TATDN1 TBC1D30 TBC1D31 TBX15 TBX3 TCEAL9 TERF2 TEX26 TEX9 TFB2M THUMPD1 TIMCC TIMM21 TIMM50 TIMM9 TLCD4 TMBIM4 TMCO1 TMEFF2 TMEM119 TMEM123 TMEM125 TMEM167A TMEM183A TMEM258 TMEM33 TMEM38A TMEM63B TMEM65 TMEM87A TMF1 TMOD4 TMPRSS2 TNNI2 TNS2 TOMM22 TOPORS TOR1AIP1 TP53AIP1 TP53TG3 TPD52 TPX2 TRADD TRAFD1 TRIM31 TRIM39 TRIM8 TRIP11 TRIQK TSHR TSLIG3B TSLP TSN TSPAN16 TSPAN2 TSPOAP1 TSTD3P TTC1 TTC9B TTF2 TTI1 TTPA TTPAL TUBGCP3 TUSC1 TUT7 TXNRD3 U2SURP UBA6 UBB UBE2C UBXN7 UEVLD ULBP1 UMAD1 UPF3B UQCRC2 URGCP-MRPS24 USP31 USP49 USP51 UST UTP25 VAX1 VDR VMP1 VN1R1 VN1R2 VPS29 VPS53 VRK2 WDR12 WDR75 WIPF2 WRAP53 WSB2 XAB2 XPOT XRN2 ZBED8L ZBTB34 ZCWPW2 ZDHHC15 ZFP30 ZFR2 ZHX1 ZMAT3 ZMYM3 ZMYM6 ZNF114 ZNF148 ZNF175 ZNF215 ZNF224 ZNF229 ZNF26 ZNF284 ZNF302 ZNF35 ZNF391 ZNF396 ZNF410 ZNF433 ZNF439 ZNF501 ZNF546 ZNF568 ZNF569 ZNF577 ZNF582 ZNF616 ZNF649 ZNF658 ZNF7 ZNF708 ZNF721 ZNF77 ZNF780B ZNF799 ZNF839 ZNF91 ZNRF3 ZSCAN12 ZSWIM2 ZSWIM3 ZXDB

Column: AUR-13-1079-s003.xlsx-Table_S3-Table_S3_Genes_with_known_ASD_association_that_are_differentially_methylated_in_our_South_African_ASD_cohort
Genes (56): ADAMTS18 AHI1 AMPD1 ANXA1 APC ATP1A3 BBS4 BRINP1 CDH8 CIBAR2 CUL3 DLG4 DLX1 DLX2 EXOC6B FAN1 FBXO15 GATM GLRA2 GPR85 HLA-B HYDIN IL16 IL1RAPL2 ILF2 JMJD1C KPTN LRP2 MAGED1 MYOZ1 ODAD4 PCDH9 PCDHA12 PCDHA13 PHB1 POLA2 PRODH PSMD10 PSMD12 RBM27 RGS7 RIMS3 SETD5 SEZ6L2 SIN3A SLC24A2 SLC30A3 SRSF11 TBC1D31 TERF2 THAP8 TSN TSPOAP1 UBA6 UBL7 UPF3B
